Source: Rummagene, which extracts columns of genes from supplementary tables. Genes are given as human symbols even where the study used another organism, and not in the table's order.

Genes (6): TRPV5, TRPV6, TRPV3, TRPV2, TRPV1, TRPV4
Column: 12967_2023_Article_4182.nxml--Name
Caption: TRPV**1**  TRPV family ion channel function and distributionTRPV1TRPV2TRPV3TRPV4TRPV5TRPV6

Paper: PMC10190109
